Paper: PMC13305397 (part 2 of 5)
Source: Rummagene, which extracts columns of genes from supplementary tables. Genes are given as human symbols even where the study used another organism, and not in the table's order.

Column: sj-xlsx-2-cbm-10.1177_18758592261463305.xlsx-DEGs-Unnamed_2; sj-xlsx-4-cbm-10.1177_18758592261463305.xlsx-Blood_DEGs-XIST; sj-xlsx-2-cbm-10.1177_18758592261463305.xlsx-DEGs-Unnamed_2; sj-xlsx-4-cbm-10.1177_18758592261463305.xlsx-Blood_DEGs-XIST
Genes (2498): AAK1, AANAT, AASS, ABCA1, ABCA3, ABCA8, ABCB1, ABCB6, ABCB8, ABCB9, ABCC3, ABCC6, ABCD1, ABCD4, ABCG2, ABTB3, ACAN, ACAP2, ACE, ACO1, ACOT4, ACOT7, ACOX1, ACOX3, ACP3, ACP5, ACR, ACRV1, ACSL1, ACTA1, ACTN2, ACVR1, ACVR2A, ACYP1, ACYP2, ADAM17, ADAM19, ADAM28, ADAM8, ADAMTS5, ADARB1, ADCY6, ADCY9, ADD2, ADD3, ADGRB1, ADGRE1, ADGRE2, ADGRG5, ADH6, ADM, ADORA1, ADORA3, ADRA2A, AFF3, AGBL3, AGBL5, AGGF1, AGTPBP1, AGTR1, AHRR, AHSG, AIFM2, AIM2, AIRE, AK1, AK4, AK6, AK9, AKAP12, AKAP13, AKAP4, AKAP8, AKR1C1, AKR1C2, AKR1C3, AKT1, ALDH1B1, ALDH1L2, ALDH3A1, ALDH7A1, ALG13, ALKBH1, ALOXE3, AMH, AMIGO3, AMMECR1, AMOT, AMPD1, AMPD3, AMPH, AMY1A, AMY1B, AMY1C, AMY2A, AMY2B, ANAPC13, ANAPC15, ANGPT1, ANK3, ANKH, ANKHD1, ANKHD1-EIF4EBP3, ANKRD1, ANKRD11, ANKRD33B, ANKRD39, ANKRD7, ANLN, ANOS1, ANP32E, ANXA11, ANXA13, ANXA3, ANXA7, ANXA9, AOAH, AOX1, AP1S1, AP3B2, AP3D1, AP4M1, APCDD1, APH1B, APLP1, APLP2, APOA1, APOB, APOBEC1, APOBEC3C, APOBEC3F, APOBEC3G, APOC1, APOC3, APOH, APOM, APPBP2, AQP1, AQP10, AQP9, AREG, ARG2, ARGLU1, ARHGAP24, ARHGAP30, ARHGAP4, ARHGAP42, ARHGAP6, ARHGEF15, ARHGEF17, ARHGEF37, ARHGEF9, ARID3A, ARL15, ARL17A, ARL17B, ARMCX4, ARPC2, ARSD, ARTN, ASAP2, ASB10, ASB9, ASCL1, ASCL2, ASGR1, ASIC2, ASL, ASPH, ASPM, ASS1, ATF2, ATF5, ATF6, ATG12, ATM, ATN1, ATP2A1, ATP2A3, ATP2B1, ATP4B, ATP5F1C, ATP5MC2, ATP5MC3, ATP5ME, ATP5MG, ATP6V0A1, ATP6V0A2, ATP6V1B1, ATRIP, ATXN2L, ATXN3, ATXN7, AURKA, AURKB, AUTS2, AZGP1, B3GAT1, B3GNT7, B9D1, BABAM2, BAD, BAIAP2, BAIAP3, BARD1, BAX, BAZ1B, BBOX1, BCAR3, BCKDK, BCL10, BCL2A1, BCL6, BCS1L, BEST2, BHLHA15, BHLHE41, BICD2, BID, BIRC5, BLVRA, BMF, BMP1, BMP2K, BMP8A, BMP8B, BMPR1A, BMPR2, BPTF, BRAP, BRCA1, BRD1, BRD3, BRI3, BST1, BTBD2, BTD, BTF3, BTK, BTN2A2, BTN3A1, BTN3A2, BTN3A3, BTRC, BUB3, BUD31, C11orf24, C16orf95, C1S, C1orf115, C1orf21, C22orf31, C2CD2L, C4A, C4B, C4B_2, C5, C8B, CA12, CA9, CAB39L, CABP1, CABP5, CACNA1A, CACNA1D, CACNA1H, CACNA2D2, CACNB1, CACNG3, CALD1, CALHM5, CALHM6, CALM1, CALM2, CALM3, CAMKK2, CAMTA1, CAND1, CAND2, CANX, CAPZA1, CARD11, CASC3, CASP1, CASP2, CASP4, CASP8, CAST, CAV1, CAV2, CAVIN1, CBFA2T2, CBFB, CBLB, CBLN1, CBR1, CBR3, CCDC149, CCDC180, CCDC85B, CCDC88A, CCDC93, CCHCR1, CCL21, CCL3, CCL3L1, CCL3L3, CCL5, CCL7, CCNA1, CCNA2, CCNB1, CCND1, CCND2, CCNF, CCNT2, CCR1, CCR10, CCR2, CCR5, CCR6, CCR7, CCRL2, CD109, CD14, CD160, CD163, CD164, CD19, CD2, CD200, CD27, CD274, CD300LB, CD302, CD34, CD36, CD38, CD3E, CD3G, CD44, CD46, CD5, CD52, CD6, CD69, CD74, CD82, CD8A, CD93, CD96, CDC14A, CDC14B, CDC20, CDC37, CDC42BPA, CDC45, CDC6, CDC7, CDCA3, CDCA5, CDH11, CDH17, CDH6, CDK1, CDK11A, CDK11B, CDK13, CDK14, CDK16, CDK20, CDK5R2, CDK8, CDKL1, CDKL2, CDKL5, CDKN1C, CDKN2A, CDKN2B, CDKN3, CDO1, CDS1, CDT1, CEACAM4, CEBPD, CELA2A, CELA2B, CELA3B, CELF1, CELSR1, CELSR2, CENPA, CENPC, CENPE, CENPF, CENPI, CEP104, CEP126, CEP128, CEP135, CEP162, CEP164, CEP170, CEP43, CEP55, CETN3, CFAP410, CFAP73, CFD, CFH, CFI, CFLAR, CFP, CFTR, CGREF1, CHAD, CHAF1B, CHEK1, CHKA, CHP1, CHPT1, CHRDL1, CHRND, CHST1, CHST7, CIITA, CINP, CISH, CITED2, CKAP2, CKAP4, CKM, CLC, CLCN1, CLCN4, CLCN5, CLDN10, CLDN3, CLEC10A, CLEC1A, CLEC2D, CLEC4C, CLEC4F, CLIC3, CLIC4, CLIC5, CLIP2, CLMN, CLOCK, CLPB, CLPS, CLSPN, CLU, CLUL1, CMC4, CMKLR1, CMTM2, CNKSR1, CNMD, CNN1, CNOT9, CNR1, CNTN5, COA7, COBLL1, COG3, COL11A1, COL13A1, COL17A1, COL21A1, COL24A1, COL4A4, COL6A2, COL6A3, COLEC10, COMMD4, COQ2, CORO2A, CORO2B, COX20, COX7A1, COXFA4L3, CPA4, CPB1, CPNE2, CPNE4, CPNE5, CPT1A, CPVL, CR1, CR1L, CRABP1, CRACD, CRADD, CRAT, CREB5, CREM, CRIP1, CRIP2, CRLF3, CROT, CRTAM, CRY1, CRYAB, CRYBB2, CRYGS, CRYM, CSF1, CSF2RA, CSH1, CSH2, CSHL1, CSKMT, CSN3, CSNK1A1, CSNK1D, CSPG4, CSRP3, CTC1, CTLA4, CTNND2, CTNS, CTSD, CTSE, CTSO, CTTN, CUL1, CX3CR1, CXADR, CXCL12, CXCL13, CXCL6, CXCR2, CYB561, CYB561D2, CYB5A, CYP11A1, CYP1A2, CYP1B1, CYP2A13, CYP2A6, CYP2C8, CYP2E1, CYP2R1, CYP4V2, CYP7A1, CYTH3, CYTH4, DACH1, DAO, DAPK3, DBP, DBT, DCAF7, DCLK1, DCLRE1A, DCLRE1B, DCUN1D5, DCX, DDAH1, DDC, DDIAS, DDR1, DDR2, DDX11, DDX18, DDX28, DDX3X, DDX3Y, DDX6, DEFA1, DEFA1B, DEFA3, DEGS1, DENND1A, DENND4C, DENND5B, DEPP1, DERL3, DFFB, DGAT2, DGCR6, DGCR6L, DGUOK, DIAPH2, DIAPH3, DIPK1A, DISC1, DKK1, DLD, DLG3, DLGAP1, DMD, DMP1, DMXL1, DMXL2, DNAJA2, DNAJA3, DNAJB4, DNAJC12, DNAJC18, DNASE1L3, DNASE2, DOCK4, DOCK5, DOK3, DOK4, DOLK, DPF1, DPH2, DPH6, DR1, DRC2, DRC8, DRD5, DSC2, DSCC1, DSG1, DSG3, DTL, DTNA, DUSP3, DUSP9, DUX1, DUX3, DUX4, DUX5, DYNC1I1, DYRK2, DZIP3, E2F1, E2F2, EARS2, ECE1, ECM2, EDN3, EEA1, EEF1E1, EEF2K, EFHD1, EFNA5, EGFL8, EGR1, EGR2, EHD1, EHD4, EHMT2, EI24, EID3, EIF2AK4, EIF2S2, EIF2S3, EIF3J, EIF4E3, EIF4EBP2, EIF4H, EIF5A2, ELAVL3, ELAVL4, ELK3, ELL, ELL2, ELOVL6, EME1, EMILIN2, EML2, EML6, ENDOD1, ENKUR, ENOSF1, ENTPD1, ENTPD7, EPAS1, EPB41, EPB41L3, EPDR1, EPHB3, EPHX2, EREG, ERG28, ERI3, ERP44, ERRFI1, ESD, ESM1, ESRRG, ESYT2, ETV1, EVA1B, EVA1C, EVI2A, EVI5, EVPL, EXOSC3, EXOSC4, EXTL2, EXTL3, F13B, F2RL1, F3, F8, FA2H, FABP2, FABP4, FADS1, FAM107A, FAM114A1, FAM131B, FAM149A, FAM162A, FAM20A, FAM20C, FAM24B, FAM3A, FAM3B, FAM47E, FAM47E-STBD1, FAM89A, FANCM, FAP, FAR2, FARS2, FAS, FASTKD2, FAT2, FBLN2, FBXL20, FBXL4, FBXO16, FBXO46, FBXW11, FCAR, FCER1A, FCER1G, FCGR1A, FCHSD2, FCN1, FCN2, FCN3, FCRL5, FER, FERMT2, FGF18, FGF4, FGF7, FGFBP1, FGFR1OP2, FGR, FHIT, FICD, FKBP14, FKBP1B, FKBP2, FLI1, FLNB, FLOT1, FLT1, FLT3, FLVCR2, FMNL3, FMO3, FN1, FNDC3B, FNTA, FOLH1, FOLR1, FOXD3, FOXE1, FOXF1, FOXG1, FOXH1, FOXJ1, FOXJ3, FOXN2, FOXO3, FRG1, FRMD3, FUT1, FUT8, FXN, FXYD1, FYB1, FZD1, FZD2, FZD3, FZD5, G3BP2, G6PD, GAA, GAB1, GABRA6, GABRB3, GABRD, GABRG2, GAD1, GADD45A, GADD45G, GAGE1, GAGE12B, GAGE12C, GAGE12D, GAGE12E, GAGE12F, GAGE12G, GAGE12H, GAGE12I, GAGE12J, GAGE13, GAGE2A, GAGE2C, GAGE2D, GAGE2E, GAGE4, GAGE5, GAGE6, GAGE7, GAGE8, GALC, GALK1, GALNS, GALNT10, GALNT2, GALR3, GAP43, GAPDHS, GAS6, GAST, GATA3, GATA4, GATAD1, GATB, GBP4, GCH1, GCLM, GCNT1, GDF10, GDF11, GDF7, GFI1B, GFPT1, GFPT2, GFRA2, GGH, GGT1, GGTLC1, GGTLC2, GH1, GIT2, GJA4, GJA8, GJB1, GJD3, GK, GLDC, GLG1, GLI2, GLI3, GLRX, GLRX3, GLS, GLS2, GLUL, GLYAT, GM2A, GMDS, GMPPB, GNA11, GNAI1, GNAO1, GNAT1, GNAZ, GNB5, GNE, GNG11, GNG8, GNL3L, GNLY, GOLGA2, GOLGA6A, GOLGA7B, GOLGA8A, GORASP2, GP1BA, GP1BB, GPA33, GPAT2, GPATCH2, GPC3, GPC4, GPER1, GPI, GPM6B, GPNMB, GPR137B, GPR143, GPR148, GPR15, GPR162, GPR171, GPR34, GPR37, GPR39, GPR50, GPR68, GPR82, GPR84, GPRASP1, GPRC5D, GRB10, GRIA3, GRIP1, GRK5, GSPT2, GSTA1, GSTA4, GSTM1, GSTM4, GSTT1, GTF2B, GTF2E1, GTF2F2, GTPBP1, GTSE1, GUCA1A, GUCA2A, GUCY1B1, GZMA, GZMK, GZMM, H1-4, H2AC11, H2AC12, H2AC13, H2AC14, H2AC15, H2AC16, H2AC17, H2AC18, H2AC19, H2AC7, H2BC11, H2BC12L, H2BC13, H2BC21, H2BC3, H2BC9, H3C1, H3C10, H3C11, H3C12, H3C2, H3C3, H3C4, H3C6, H3C7, H3C8, H4C1, H4C11, H4C12, H4C13, H4C14, H4C15, H4C16, H4C2, H4C3, H4C4, H4C5, H4C6, H4C8, H4C9, H6PD, HACD1, HAS1, HAS2, HAUS7, HAVCR2, HBA1, HBA2, HBEGF, HBG1, HBG2, HBP1, HDC, HDLBP, HECTD2, HELZ, HES1, HFE, HGD, HGF, HGS, HHEX, HIGD2A, HINT1, HIP1, HIP1R, HIPK2, HIRIP3, HIVEP1, HK3, HLA-DOB, HLA-DQA1, HLA-DQB1, HLA-DRB1, HLA-DRB3, HLA-DRB4, HLA-DRB5, HLCS, HLX, HM13, HMGA2, HMGB3, HMMR, HNF1B, HNMT, HNRNPA0, HNRNPH3, HNRNPUL1, HOMER3, HORMAD1, HOXA4, HOXA7, HOXB1, HOXB7, HOXC6, HOXD13, HOXD3, HOXD4, HOXD9, HP, HPR, HPS5, HRK, HSD11B1, HSD17B3, HSF2, HSP90B1, HSPA13, HSPA4, HSPE1, HSPH1, HTATIP2, HTN3, HUS1, HUWE1, HYI, HYPK, IARS1, ICA1, ICAM2, ICAM3, ICAM4, ID3, IDH1, IDS, IDUA, IFI16, IFI44L, IFI6, IFIT3, IFNA1, IFNAR2, IFT140, IGF1, IGH, IGK, IGLL5, IGSF6, IKBKE, IKBKG, IL10RA, IL12A, IL15, IL1R2, IL1RAP, IL1RN, IL27RA, IL2RB, ILDR1, ING1, ING2, INPP4A, INPP5E, INSL4, INSR, IQCC, IQCE, IRAG1, IRAG2, IRF4, IRF5, IRF7, IRF8, IRF9, IRS2, IRX3, ISCU, ISG20, ISLR, ISM1, ISOC2, ITCH, ITGA10, ITGA2B, ITGA7, ITGA8, ITGAE, ITGAM, ITGB2, ITGB3, ITGB3BP, ITGB5, ITGB6, ITGB7, ITM2C, ITPA, ITPKA, ITPRIPL1, ITSN1, ITSN2, JAG1, JAK2, JRKL, KALRN, KAT2B, KATNA1, KBTBD7, KCNA1, KCNA2, KCNA3, KCNA4, KCNG2, KCNJ15, KCNJ5, KCNN3, KCNQ1, KCNS1, KCNS3, KDELR1, KDELR2, KDM4C, KDM5D, KHDRBS3, KHK, KHSRP, KIAA0319, KIAA0319L, KIAA0513, KIF13A, KIF15, KIF1A, KIF20A, KIF21B, KIF25, KIF2C, KIF4A, KIF5A, KIF9, KIFC1, KIN, KIR2DL1, KIR2DL2, KIR2DL4, KIR2DL5A, KIR2DS1, KIR2DS2, KIR2DS4, KIR2DS5, KIR3DL1, KIR3DL2, KIR3DL3, KIR3DS1, KISS1, KISS1R, KLF12, KLF7, KLHDC10, KLHL14, KLHL5, KLK10, KLK11, KLK2, KLKB1, KLRB1, KLRC1, KLRC2, KLRC3, KLRC4, KLRC4-KLRK1, KLRK1, KNTC1, KPNA4, KPNB1, KRAS, KREMEN1, KRT10, KRT14, KRT16, KRT23, KRT31, KRT6A, KRT7, KRT8, KRT83, LALBA, LAMA3, LAMB3, LAMP3, LAMP5, LANCL2, LARP1B, LATS2, LAX1, LCK, LCP2, LDLR, LDLRAD3, LDLRAD4, LEFTY1, LEFTY2, LETMD1, LGALS12, LGALS2, LGALS4, LGALSL, LGI1, LGR6, LHX2, LIFR, LIG3, LIG4, LILRA3, LILRA6, LILRB2, LIMK1, LIMS1, LIMS4, LMNA, LMO3, LMOD1, LOC102724197, LOC102724200, LONP1, LOX, LRATD2, LRG1, LRIG1, LRIG2, LRP5, LRP8, LRRC32, LRRC37A3, LRRC69, LRRN2, LSM7, LSMEM1, LSS, LTBP1, LTBP4, LTBR, LY6G6D, LY6G6F, LY75, LY75-CD302, LY86, LYPD3, LYRM1, LYRM9, LZTS3, MAEA, MAF, MAFG, MAL, MAML3, MAMLD1, MAN1A2, MAN2A1, MANEA, MAOA, MAP2K3, MAP2K5, MAP2K6, MAP2K7, MAP3K12, MAP3K2, MAP3K20, MAP3K5, MAP4K4, MAP6D1, MAPK1, MAPK4, MAPK6, MAPK7, MAPK8IP2, MAPRE3, MAPT, MARCO, MASP2, MAST4, MAT1A, MATK, MATN3, MATN4, MB, MBNL2, MBTD1, MBTPS2, MCAM, MCEMP1, MCM10, MCM4, MCMBP, MCTP2, MCUR1, MDC1, MDH2, MDK, MDM4, ME1, ME2, MECOM, MECP2, MED20, MED21, MED25, MED6, MEF2A, MEF2C, MEIS1, MEOX2, MERTK, MEST, MET, METTL1, METTL26, METTL8, MEX3D, MFAP3L, MFF, MFN1, MFNG, MFSD2A, MFSD2B, MGAT4A, MGMT, MGST2, MIA, MICB, MICU1, MIER2, MINDY1, MIOS, MITF, MKI67, MKNK1, MKRN1, MKRN3, MLF1, MLH3, MMP7, MN1, MOG, MORC4, MOXD1, MPDZ, MPP2, MPPE1, MPPED2, MPZL1, MPZL2, MR1, MROH1, MRPL12, MRPS12, MRPS15, MS4A3, MSC, MSH3, MSI1, MSI2, MSMO1, MSN, MSRB2, MSRB3, MST1, MSX1, MT1H, MT1X, MTCP1, MTERF1, MTERF2, MTHFD2L, MTM1, MTMR11, MTURN, MTX1, MUTYH, MXD1, MXRA5, MXRA7, MYBL2, MYDGF, MYEF2, MYF6, MYH2, MYL2, MYL3, MYO7A, MYOD1, MYOM1, MYOM2, MYRF, MZB1, MZF1, N4BP1, NABP1, NAGLU, NAIP, NAMPT, NANS, NAP1L2, NAP1L3, NAP1L5, NAPA, NAV3, NCAM2, NCAN, NCAPG, NCAPH2, NCDN, NCF4, NCKAP1L, NCLN, NCOA2, NCOA3, NCOA6, NCOR2, NDE1, NDFIP2, NDN, NDRG4, NDST1, NDUFA2, NEBL, NECTIN1, NEDD1, NEDD4L, NEK2, NEK6, NELL1, NETO2, NFATC3, NFATC4, NFE2L3, NFIB, NFIX, NFKB2, NFKBIL1, NGLY1, NHERF2, NHS, NIBAN2, NICOL1, NIPAL3, NKAIN2, NKX1-1, NKX3-1, NLE1, NLRP12, NLRP3, NLRP7, NMBR, NME6, NME7, NMI, NMNAT1, NMNAT2, NNAT, NOL3, NOL4, NOLC1, NOP16, NOVA1, NPAS1, NPAS3, NPHP1, NPIPA1, NPL, NPM3, NPPB, NPR1, NQO2, NR0B1, NR1D2, NR2F2, NR3C2, NR6A1, NRAP, NRG1, NRL, NRXN1, NSD1, NSD2, NSG1, NSL1, NT5DC2, NT5M, NTHL1, NTRK3, NUAK1, NUDT13, NUDT16, NUDT4, NUDT4B, NUMB, NUP155, NUP160, NUP42, NUP62, NUP62CL, NUPR1, NUSAP1, OAF, OAS1, OCM2, OCRL, ODAD4, ODF2L, OGG1, OGT, OLFM1, OPCML, OPHN1, OPLAH, OPRD1, OPRL1, OPRM1, OPTN, OR12D3, OR5V1, OR7A5, ORC1, ORM1, OSBPL1A, OSBPL2, OSBPL5, OSM, P2RY12, P3H2, P3H3, P3H4, P4HA1, PACSIN1, PAGE1, PAK1, PAK2, PALM, PANX1, PAOX, PAPOLA, PAPOLB, PAQR6, PARPBP, PARS2, PATJ, PAWR, PAX6, PAX8, PBK, PBOV1, PBX1, PBX3, PCBP2, PCBP3, PCBP4, PCCA, PCDH8, PCDHB11, PCDHGA1, PCDHGA10, PCDHGA11, PCDHGA12, PCDHGA2, PCDHGA3, PCDHGA4, PCDHGA5, PCDHGA6, PCDHGA7, PCDHGA8, PCDHGA9, PCDHGB1, PCDHGB2, PCDHGB3, PCDHGB4, PCDHGB5, PCDHGB6, PCDHGB7, PCDHGC3, PCDHGC4, PCDHGC5, PCGF2, PCGF3, PCMT1, PCP2, PCSK2, PCSK6, PCYT1B, PDE10A, PDE3B, PDE4A, PDE4C, PDE4D, PDE4DIP, PDE5A, PDGFA, PDGFRL, PDIA3, PDLIM3, PDS5B, PDXK, PDZD2, PEBP1, PECAM1, PER2, PEX11A, PEX12, PEX13, PEX3, PEX6, PF4, PF4V1, PFDN4, PFKFB4, PGBD4, PGC, PGM3, PGM5, PGRMC1, PHACTR2, PHC2, PHF20, PHF21A, PHGDH, PHKA1, PHLDA2, PHLDB2, PHOX2B, PHTF2, PHYHIP, PI4K2A, PI4KA, PI4KB, PICK1, PIERCE2, PIEZO1, PIGA, PIGL, PIGR, PIK3C2B, PIK3C3, PIK3CA, PIK3CB, PIK3CD, PIK3CG, PIK3IP1, PIK3R1, PIK3R2, PIK3R3, PIK3R5, PIM2, PIN4, PIP5K1A, PITRM1, PITX1, PKHD1L1, PKLR, PKNOX1, PLA2G12A, PLA2G4A, PLA2G4C, PLA2G7, PLA2R1, PLAA, PLAAT2, PLAGL2, PLCD1, PLCXD2, PLD1, PLD3, PLEKHG3, PLEKHG4, PLGLB1, PLGLB2, PLIN2, PLIN3, PLN, PLPP1, PLPP2, PLPP3, PLPPR2, PLSCR1, PLXDC1, PLXNA2, PLXNB2, PMAIP1, PMP2, PMS2, PNMT, PNOC, POFUT2, POLG2, POLR1C, POLR1G, POLR3G, POLRMT, POMZP3, PON1, POU2AF1, POU2F3, POU4F2, POU4F3, PPA2, PPIL2, PPOX, PPP1R2C, PPP1R3C, PPP1R3D, PPP2CB, PPP2R2B, PPP2R3A, PPP2R5E, PPP3CC, PPP6R1, PPT2, PQBP1, PRAME, PRDX3, PRELID3A, PRELP, PRIM2, PRKAR2A, PRKCE, PRKCI, PRKG1, PRKN, PRM1, PRMT1, PRMT2IP, PROM1, PRPS1, PRR15, PRR16, PRR5L, PRR7, PRRC2A, PRSS2, PRSS23, PRTN3, PSD, PSEN2, PSG4, PSG5, PSG9, PSIP1, PSMC5, PSMD9, PSME3, PTAFR, PTCRA, PTEN, PTGDS, PTGER2, PTGER4, PTGES, PTGFRN, PTGIS, PTGS2, PTH, PTK2, PTMA, PTN, PTP4A3, PTPN2, PTPN21, PTPN22, PTPN4, PTPN7, PTPRD, PTPRN, PTPRN2, PTS, PTX3, PUDP, PYGL, PYROXD2, PYY, QDPR, QRICH1, RAB13, RAB1A, RAB20, RAB23, RAB30, RAB32, RAB3IP, RAB4A, RAB5A, RABGAP1, RAC2, RAD17, RAD51, RAD51C, RAD51D, RAD9A, RALGPS1, RAP1GAP, RAP1GDS1, RAPGEF1, RARA, RARRES1, RASA4, RASA4B, RASGEF1A, RASGEF1B, RASGRP1, RASGRP2, RASSF1, RASSF6, RAX, RBBP5, RBBP6, RBKS, RBL1, RBM14, RBM19, RBM3, RBM39, RBM43, RBM47, RBM4B, RBMS1, RBMS2, RBMXL2, RBMY1A1, RBMY1B, RBMY1D, RBMY1E, RBMY1F, RBMY1J, RBPJ, RBPMS, RBPMS2, RCN3, RDH16, REEP1, REEP5, REG1A, REG1B, RELA, RELN, RETN, REV3L, RFC1, RFC3, RFESD, RFX2, RFX3, RGCC, RGL2, RGL4, RGS10, RGS13, RGS16, RGS4, RGS5, RGS9, RHOBTB2, RHOD, RIF1, RIPK2, RIPOR2, RIPPLY3, RITA1, RLF, RNASE4, RNF10, RNF126, RNF130, RNF217, RNF40, RNPEP, ROR1, RORA, RP2, RPA3, RPGR, RPH3AL, RPL36AL, RPS28, RPS4Y1, RPS6, RPS6KA3, RPS6KA4, RRAGD, RRAS2, RRBP1, RRH, RRP9, RSPH1, RSPH3, RSRP1, RTN2, RUFY1, RUNX1, RUNX3, RXRB, RXRG, RYR2, S100A12, S100A3, S100B, S1PR4, SAA2-SAA4, SAA4, SAMD14, SAMD3, SAMHD1, SAP30, SAP30BP, SAP30L, SAR1B, SART3, SATB2, SBK1, SCAF11, SCARB2, SCD5, SCEL, SCG2, SCG5, SCGB1C1, SCGB1C2, SCML2, SCML4, SCN2A, SCN9A, SCNN1B, SCO2, SCRG1, SCYL3, SDC1, SDC4, SDHD, SEC13, SEC14L1, SEC23A, SEC24A, SEC31B, SEC61A1, SEL1L, SEL1L2, SELPLG, SEMA3C, SEMA3F, SEMA4A, SEMG1, SENP7, SERPINB2, SERPINB7, SERPINB9, SERPINF2, SERPINH1, SETBP1, SEZ6L, SF1, SFN, SFRP4, SFRP5, SFTPB, SFTPC, SFXN4, SFXN5, SGCB, SGCE, SGSH, SH2B2, SH2D1A, SH2D1B, SH3BGR, SH3BP2, SH3BP5L, SH3PXD2B, SHB, SHCBP1, SHH, SHOX2, SIGLEC15, SIGLEC6, SIGLEC9, SIK1, SIL1, SIM1, SIN3B, SIPA1, SIRPB1, SKI, SKIC2, SKP1, SLA, SLBP, SLC11A1, SLC12A3, SLC12A6, SLC13A2, SLC14A1, SLC15A1, SLC16A14, SLC16A2, SLC16A3, SLC16A5, SLC17A7, SLC19A1, SLC19A2, SLC1A4, SLC1A6, SLC1A7, SLC22A16, SLC22A2, SLC22A23, SLC23A2, SLC24A1, SLC24A3, SLC24A4, SLC25A11, SLC25A14, SLC25A23, SLC25A24, SLC25A37, SLC25A40, SLC25A51, SLC27A1, SLC27A2, SLC29A2, SLC2A4RG, SLC2A5, SLC2A9, SLC35A2, SLC35A3, SLC35C1, SLC35F6, SLC38A10, SLC38A5, SLC39A6, SLC39A8, SLC41A2, SLC43A1, SLC44A1, SLC44A4, SLC4A3, SLC4A5, SLC4A7, SLC4A8, SLC5A6, SLC66A1, SLC68A1, SLC6A12, SLC6A13, SLC6A6, SLC7A11, SLC7A2, SLC7A4, SLC8A1, SLC8A3, SLC9A6, SLC9D1, SLCO2A1, SLCO5A1, SLITRK2, SLK, SLX4IP, SMAD5, SMARCA2, SMARCA4, SMCP, SMIM1, SMIM11, SMIM5, SMN1, SMN2, SMPD2, SMPDL3B, SMTN, SMURF2, SMYD5, SNAPC2, SNAPC4, SNCA, SNCG, SNRK, SNRPA1, SNRPG, SNRPN, SNTB2, SNURF, SNX15, SNX4, SOCS1, SOCS3, SOCS5, SOD2, SORBS2, SORT1, SOS1, SOX11, SOX15, SOX30, SOX5, SP110, SP140, SP4, SPAG11A, SPAG11B, SPAG4, SPAG5, SPAG8, SPAST, SPATS2, SPCS3, SPHK1, SPI1, SPIB, SPIDR, SPINT1, SPOCD1, SPOCK1, SPON1, SPRED2, SPRY2, SPTB, SRP19, SRP72, SRPRB, SRRM2, SRSF10, SRSF6, SSBP2, SSPN, SSR3, SSX2, SSX2B, SSX3, SSX5, SSX7, ST13, ST3GAL1, ST3GAL2, ST3GAL4, ST6GALNAC3, ST6GALNAC4, ST8SIA5, STAB1, STAR, STARD5, STAT1, STAT4, STATH, STBD1, STC1, STEAP4, STIM2, STK11, STK16, STK32B, STK32C, STOML1, STS, STYK1, SUCNR1, SUN1, SUPT3H, SUPT6H, SV2B, SYK, SYT17, SYTL2, TAC1, TAF12, TAF1A, TAF4B, TAGLN3, TAL1, TAMM41, TANK, TAOK2, TARP, TARS3, TASOR, TBC1D16, TBC1D3, TBC1D30, TBC1D3C, TBC1D3E, TBC1D3F, TBC1D3G, TBC1D3H, TBC1D3I, TBC1D3K, TBC1D3L, TBC1D9B, TBCCD1, TBPL1, TBX10, TBX2, TBXAS1, TCEAL1, TCF15, TCF21, TCF3, TCF7, TCL1B, TCN2, TCTN2, TDRD3, TDRD9, TDRP, TEAD3, TEAD4, TECR, TERT, TESK2, TEX9, TFAP2A, TFAP2C, TFCP2, TFDP1, TFE3, TFEC, TFF3, TFPI, TFPI2, TFRC, TGFB1I1, TGFB2, TGFBR3, TGFBRAP1, TGM3, TH, THAP8, THBD, THEM4, THEMIS2, THOC5, THRA, THRB, TIE1, TK1, TK2, TKT, TKTL2, TLCD4, TLE2, TLE3, TLL1, TLL2, TLR6, TM4SF1, TM4SF4, TM9SF4, TMC6, TMC8, TMED9, TMEM120A, TMEM121B, TMEM144, TMEM158, TMEM165, TMEM205, TMEM45A, TMOD1, TMPO, TMPRSS11D, TMPRSS2, TMT1B, TNFAIP8, TNFRSF10A, TNFRSF10C, TNFRSF14, TNFRSF17, TNFRSF1A, TNFRSF25, TNFRSF8, TNFRSF9, TNFSF12, TNFSF12-TNFSF13, TNFSF13, TNFSF9, TNIP1, TNK2, TNNC1, TNNI1, TNNT3, TNP1, TNPO1, TNPO2, TNR, TNS3, TOLLIP, TOM1, TOP6BL, TOR3A, TP53I3, TPD52L1, TPH1, TPM1, TPM4, TPSAB1, TPST1, TPST2, TPX2, TRA2A, TRAF1, TRAF3IP3, TRAPPC10, TRAPPC3L, TRAPPC6A, TREML4, TRERF1, TREX1, TREX2, TRH, TRIB1, TRIM21, TRIM24, TRIM3, TRIM32, TRIM69, TRIM7, TRIM9, TRIO, TRIP13, TRMT2B, TRPC1, TRPM1, TRPM2, TSBP1, TSHR, TSHZ2, TSNAX, TSPAN1, TSPAN4, TSPAN5, TSPAN6, TSPAN9, TSPOAP1, TTC39B, TTC9C, TTF1, TTK, TTR, TUBA4B, TUBB1, TUBB2A, TUBB2B, TUFT1, TULP3, TUSC3, TYROBP, UBA3, UBE2C, UBE2J1, UBE2T, UBFD1, UBN1, UCHL1, UGGT1, UGP2, UGT1A1, UGT1A10, UGT1A4, UGT1A6, UGT1A8, UGT1A9, UGT2B15, UGT8, UMOD, UNC13B, UNC13C, UPF3A, UPK3A, UQCRB, URM1, USP32, USP34, USP6, USP9Y, USPL1, UST, UTS2, UTS2R, UTY, VAMP1, VAMP4, VAV1, VCAM1, VCY, VCY1B, VDAC3, VDR, VEGFC, VENTX, VEPH1, VGLL1, VIL1, VIPR2, VMP1, VOPP1, VPS45, VPS8, VSIG10, VWA5A, VWF, WARS2, WASL, WDFY3, WDR24, WDR46, WDR47, WFDC2, WFS1, WRN, WWTR1, XAF1, XCL1, XK, XPNPEP1, XPO7, XTBD1, YIPF6, YKT6, YME1L1, YPEL1, ZAP70, ZBP1, ZBTB11, ZBTB43, ZBTB47, ZC3H7B, ZCWPW2, ZDHHC9, ZFAND3, ZFP57, ZFX, ZFY, ZFYVE28, ZFYVE9, ZIC3, ZKSCAN5, ZKSCAN7, ZMIZ2, ZMYM5, ZMYND8, ZNF107, ZNF124, ZNF141, ZNF157, ZNF174, ZNF202, ZNF215, ZNF222, ZNF223, ZNF248, ZNF304, ZNF32, ZNF385D, ZNF416, ZNF43, ZNF431, ZNF438, ZNF44, ZNF48, ZNF510, ZNF597, ZNF611, ZNF646, ZNF652, ZNF682, ZNF697, ZNF7, ZNF747, ZNF783, ZNF789, ZNF831, ZNF91, ZP3, ZRSR2, ZSCAN2, ZSCAN5A, ZZEF1
